Paper: PMC6488577 (part 3 of 5)
Gene lists read by software from the paper's tables and supplementary files (Rummagene). Names were converted to human gene symbols, whatever the organism studied; row order is not kept.

Column: 41598_2019_43010_MOESM2_ESM.xlsx-Proteingroups_METTL7B-Gene_names
Caption: Dataset 1
Genes (2445): MMGT1 SGPP1 VBP1 TP53BP1 PI4KB XXYLT1 RPL5 IQGAP1 DNAJC10 NBN MRPL2 ATAD1 SNX27 CENATAC TMSB10 TRIP12 AMMECR1 CCDC124 ERC1 WDR41 BTAF1 CREB1 TRIML2 BST2 ERBIN DIP2B OPTN GFER POP1 PNKD WDR5 PLEKHO2 TBL2 APEX2 UROS KCTD3 DUSP3 NUP43 DDX1 MORF4L1 NSUN2 METAP2 DUSP23 OXLD1 PSME2 TOE1 STK26 DOP1B ACAT1 GPRIN1 SFXN4 S100A8 OGFR MRPL39 KRT3 MTCH2 RPL24 MTAP ZNF658 TNPO3 CIAO2B TRIM32 HNRNPH2 HOXC10 FKBP8 PPP2R2A HSPA1B GCLM ESYT1 PRPSAP1 GNAI3 MARCKS CHMP1A ALKBH5 IRAK4 TUFM GEMIN5 GSTZ1 CTU1 MYL6 DOCK7 ADSL DECR2 IPO9 SMG6 MVB12A ACAA1 HACD1 EFEMP1 PTPN11 VDAC2 XIAP GTF3C3 SLC16A7 CALU PSMF1 CSNK1E PDIA6 KHDRBS1 MTMR4 DPH6 ZNF281 HEATR1 TOMM20 UPF2 RAB5A CUL1 INTS7 XPA SELENOM NOP14 RIN1 ARGLU1 MRNIP NOP58 FRMD8 PPIL3 CHTOP KCTD6 MAP2K3 CARMIL2 GCAT MAPT LDHB MTUS1 UIMC1 CTTNBP2NL FOXK1 SFXN1 GIGYF2 PSMB5 EHMT1 ATP5PF CDK5RAP1 SNRPC UNC45A UBAP1 PDIA3 CPT1A SPCS2 SEC23IP CMIP RRP7A DNMBP DCTN5 YBX3 PPP5C HSPB8 KCTD9 CHKB NCAM1 ARL3 FEN1 CAPN1 MAP7D3 OTUD7B LIMD1 MRPL49 NT5DC1 MTSS2 RBM17 PLPBP NUP88 MACO1 DCAF8 ABCD3 SORBS3 CLINT1 LARP4B H1-0 METTL2B BPNT1 TELO2 FARSB RFC3 EMD EEF1D ZC3H15 OSBPL10 STMN2 SF3A3 MKLN1 ARMCX3 RPL37A CDKN2AIP VAV2 ALDH2 RCN1 TAF8 IL17RE THUMPD3 BRAT1 SHB PCIF1 DNAJC7 SEC13 AFG2A ISCA2 PGP RAD21 TYSND1 SLIRP MOCS3 GPX4 NDRG3 TRIM25 RPL12 GOLGA2 PPP2CA OARD1 MCMBP VPS28 NDUFA9 HNRNPA0 TIPRL PTPN12 MAVS PPP6R2 UBE3A TXN ESRP2 TNRC6A RLIG1 SNX5 RAB14 CHAMP1 ZMYM3 RHOT2 MAT2A SEC61B KHSRP GBE1 NDUFA11 SART1 EXOC6B PFKFB2 ZC3H4 YTHDC2 XPO7 FXR1 ARHGDIA LDLR FBXO30 RNGTT UBA1 RBBP7 PARP1 GTSE1 SMYD3 ISOC2 FN3KRP SMYD5 RABEP1 BCL9L ADI1 NEU1 UBAP2L XPO5 CAPZA1 UBE2T GNB1L FDPS ZNF511 SRPRB POLR2H USP9X PKN3 EIF2AK4 CHCHD3 LAMA5 RTCA ASNS TUBA1B SMC3 TRIM4 RPLP1 GTPBP2 ERH ILK SERPINB3 GPD2 PELO PKP1 MYO5C GMPPA EMC2 DKC1 FH GATD1 TRIM5 RPS7 PFKM WDR1 BAIAP2L1 DERL2 KRT76 CCT6A METTL21C ATOX1 RAPH1 ABCE1 TFCP2 NCAPD2 SLC27A4 EGFR DLGAP4 RRP15 SENP2 SDAD1 NME1 UBFD1 CSE1L CAT GLMN RANBP3 DDX21 TPP2 POLR1E KRT19 DSG1 EIF4B RTCB SLC25A5 NMD3 SMC6 HROB PARK7 LSM2 CLIC1 TNRC6B RPL23 XRN1 VRK2 CPPED1 SKA3 NDUFS2 LUC7L2 GLRX ATXN3 LBR NHSL3 HNRNPDL ACTR8 NAA35 IRGQ MAP2K1 MAST2 STOM RPL14 FAM117B CBR1 HSPA9 DLAT BANF1 RPL10 ARMC6 RBMS1 ANKS1A ADAM15 TXN2 BCL2L12 CNTNAP1 GAPDH LCMT1 KPNA4 MAPKAPK2 CEP170B PGK1 TLN1 HACL2 KRT5 HSPA8 PCM1 MRPS22 CEP97 HSPH1 THOC6 CCT8 WDR12 HSPA5 SLC25A1 AHCY PDCD5 PALM2AKAP2 NSMCE3 MAPK9 CPNE1 GALE DSG2 DHX9 PRC1 DUS3L MLST8 SLC25A3 B3GAT3 GALNT2 CNOT12 SARAF HNRNPA2B1 SCAMP3 POLR2I SNAP23 TAP1 RNF7 S100A4 PNPLA6 CLNS1A FIP1L1 NFATC3 BAG3 ABCF1 TP53BP2 PPA2 PSMD9 PPP1CB DHRS1 CTPS2 AAMDC MARCKSL1 SMOC1 PDXDC1 RPL10A DTL TYMS DPM3 ABCF2 H1-2 DCD WDR75 YPEL5 TTLL12 NRDC JAK1 NUP155 ID1 TAF10 LRRC40 SCARA3 FBN1 DPYSL3 SPTAN1 TMSB4X UGGT1 SCEL PAPSS2 ADO CLPTM1 WRAP73 LIMCH1 ATP6V1H RIOK3 MVK GRB10 NDUFA2 ALDH16A1 PLAUR NAA10 SERPINB8 NSUN5 TSLIG3C PRPF40A SMARCC1 KIF26B TIA1 EIF4EBP1 RPL36AL NR4A3 NMRAL1 YBX1 COMT PUS1 YWHAQ MMACHC A2ML1 USP3 C1orf52 DENR RNPEP ABHD3 PRR14L KARS1 C19orf47 ARL2BP KRT7 WASF1 L2HGDH PPIL4 COX17 SF3B1 HSPB1 RIPK1 PLS3 GSR RPL9 ATP1A1 RPL28 NPTX1 RPS20 IGFBP7 MAPKAPK3 TMED9 NEK9 LMNB2 STIM1 MACF1 NAE1 PPME1 RAF1 ERO1A NEK7 LRPPRC RFC5 NUMB CCPG1 CUL3 ANAPC7 ATP5MG SMC4 RPLP2 EIF2B3 LYSMD2 EMC7 ZFR ATG9A SETMAR SPRR3 DPH7 FLYWCH2 RABGAP1 PREB KRT15 KDM1A TRIM33 MXRA7 EXOSC6 LAMA3 DNAJA1 ACTR3 PTMS SPC24 DOHH PSMC6 TSLIG3B SEC23B CAPZB CYREN ATAD3B MID1IP1 RC3H1 RBM26 TRMT1 RACK1 SMAD2 GOLGA4 NR3C1 DLG5 VDAC1 KANK2 GCDH PRPS2 UQCRC1 RAN GSPT1 RANBP6 PDE8B DCUN1D5 METTL2A MRPL43 TRAFD1 MRPS23 OSTC ZC3H6 RCN3 CCAR2 RPP14 SPR PKP3 SHC1 MCAT EIF4E GOLGA3 PRPF31 PEF1 CCNH COPB1 ELP5 TXNRD1 ATP5PO C9orf78 SNX2 PRIM2 POLD2 DSTN EIF5B ZNF35 FAM120A SPTLC2 PIP4P1 SNX1 TRIM65 KRT6A AIMP1 HLA-C LIMS1 NADK2 DDX23 FADS1 RAB3GAP1 DCTD TBC1D24 ELP2 RFC2 MRPS18B C1orf122 LDHA ARAF GATD3 LSM14A RPL21 BABAM1 ARL15 CUL4A MKNK1 ELOC C1QBP PHLDA2 CACUL1 DEGS1 CRTC3 RPP25 CCT2 PSMG2 AAMP CPOX PPFIA1 MND1 PPIH CIDEA LARP4 KRT23 RPL7 GMDS TUBA4A NUBP1 RPS23 GLRX5 SLC25A6 PLIN3 ALDH18A1 CCS ACTR2 CDC123 TPM1 DDX59 YIPF5 TMC8 MARK3 BTF3 C8orf33 DDX24 GTF3C4 NMT1 DAP3 GOLPH3 PRPF19 PLD3 ARPC5 OSBPL11 CAPN2 REL ARAP1 BEGAIN KAT8 TCF12 FHL3 DDA1 STAT1 TUBA1C PRDX1 MTREX PDE4DIP ADH7 NUP35 PFN1 ELAVL1 ATAD3A RPS3A TRAP1 RBX1 CPSF7 PISD TRIP13 UBLCP1 ATP2A2 GART METTL14 PCMT1 SKA1 TARBP1 WAPL POLR1C RTN3 MID1 TMED8 KRT78 UPF1 ERCC6L MTMR2 RBM3 RBBP4 CORO1C SLC3A2 MZT2B PPIB SH3GL1 ITGB1 COL8A1 PSMC3 ARNT OPA1 EZR QTRT2 DBN1 SERPINB1 ENAH RNF146 NUP205 NOLC1 TSEN54 EPPK1 PDHB CASP8 IPPK MPG STK10 PARS2 LENG9 EIF3G KLC4 TMEM120A ECHS1 ASPH INO80C CAPRIN1 KTN1 NCKIPSD TMEM165 SCOC SMTN IRF2BP1 MRFAP1 POLA1 TRMT2A S100A11 PKN1 PITHD1 METAP1 FOXJ2 PFKP MTA2 RAMAC ANKRD52 LARS1 TUBB4A GTF3C5 RAD54L NDUFA5 ATP2C1 TRAM1 PCBP2 RPS25 TBC1D15 WWP2 PDE12 RUVBL1 DNPH1 CDKAL1 APOL2 SHTN1 CCN5 SLC35E1 TRIM47 FBLIM1 MYH9 TAB2 AFAP1 AP1S1 ZBED1 PDCD2L TXLNG CERS2 KRT8 HRNR MTHFD1L TMT1B MISP CLASP1 COBL TCEA2 TSEN34 SENP1 ITPA CNN2 LMNB1 PAIP1 KDM3A ACOT9 TPI1 CNOT2 FUBP3 SAA4 NCOR1 QKI SLC25A24 KIF11 POP7 LYRM7 TBCD RPL32 SRP19 GLI2 ZHX2 AAR2 SLC30A1 DNAJC9 POLR2B BCKDHA RPL22 NEDD1 METAP1D SLC25A4 RNF14 CLTC IRS2 OTUD6B IRAK1 GNE ABHD5 TEDC1 TRABD TKT NDUFV2 RPS19 SREK1IP1 UBR7 EXOSC3 HUWE1 SYNCRIP ZNRD2 CAMK2D TTK CUL4B HIRIP3 INPP4A EEF1G ZFAND3 FANCD2 MCM6 RPL36 TJAP1 CDK4 CNP PFKL RDH10 ERAL1 RPS14 HNRNPAB PCNA TCOF1 RPS3 PLAA ZDHHC13 MCTS1 TUBB3 NDE1 RAB34 NDUFB3 HMOX2 FUS ESPN PAPSS1 ARID1A FN3K SLC4A2 NHERF2 HNRNPH3 CD2AP WDR74 MMAB ALG1 DCTN2 GMPS SSB SET TRMT1L PUF60 RAE1 TF LUZP1 PTDSS1 MTG1 PTDSS2 RAB5C SPTBN1 KIF22 CDT1 SP1 TSN PTBP3 PPL LRP10 GIPC3 SURF6 TTL SMARCA4 TANC2 EPS15L1 RARS1 TFG GGCT QTRT1 NPM3 TAF6L NDC1 NUP98 PARN DIS3 POLR3E CPNE7 PRIM1 PRRC2C WDR70 RALY CDK6 TCP11L1 RWDD2B MRPS11 PRMT2IP WARS1 RASAL2 MORC3 INF2 COL5A1 CALML5 NARF BAX TCP1 SDHB IMPDH2 TRIR LAMB3 UQCRC2 HSP90AB1 MDN1 DNMT1 NTMT1 GON7 UBE2Q1 SLC20A2 TWF2 LYZ COX4I1 PRDX2 PUM1 CHST3 FPGT ZC3H11A ACACA RAP1GDS1 MICALL2 MTHFD1 CTPS1 KRT6B RAVER1 GRB2 SEC22A RPS5 ETAA1 HPF1 PFDN2 EYA3 DPY19L1 BZW2 SNRPE CXCR4 PTPN9 SHMT1 PCLAF GSTO1 CWF19L1 G6PC3 KRT18 TSR1 ARG1 STARD7 TBCB LIMA1 NCDN SNRNP70 GPATCH8 RNF20 API5 PHF5A PRDX4 CYCS CAVIN1 TIMM50 VPS37A SMAP1 BAIAP2 MVD MIA3 PDLIM1 PM20D2 THOP1 TXNL1 POLD3 KRT80 ELP3 RELA MAPK8 TCEA1 ERP44 SPTBN2 PLCB3 FKBP3 EWSR1 AKAP1 DNTTIP2 DNM1L NCOR2 PIGA NECAP2 MRE11 SNRPD3 FAM222B ARFGAP1 PFDN5 EHD4 ABCB7 ITCH CRACD GET4 PDCL SLC33A1 KPNA1 UBTF ATP5F1C FLNC RUSC2 DNPEP CPSF1 AHCYL2 CCT5 PRMT3 FAM120B ARID1B BAG4 SASS6 MACROD1 SND1 PLEKHA2 PGAM5 AIMP2 GMPPB GATAD2A ASNSD1 SUMO1 MEA1 KRT10 PRKCD USP47 LGALS7 NCBP1 ANXA7 EIF3F TRRAP NFU1 P4HB CALCOCO1 FTO NYAP2 SPC25 PTPN1 CDAN1 S100A16 CHLSN UBE2C NFKB1 TRAF5 RANGAP1 POU2F1 DUSP12 PUS7 RPL17 DLD FBN2 FLII TMEM126B GFPT1 RRP8 SHROOM1 ABI1 SLC16A3 LRRC47 RUVBL2 TEX30 C1orf198 CANX JUNB HDAC10 RPS6KA4 LARP1 SLBP EEF1A2 ARPC1B RO60 AHNAK2 PRKDC RPL34 U2AF1 GNPNAT1 RPL11 MAP4K4 NPEPL1 GPSM1 CTSZ WDHD1 SLC7A5 CENPF VPS37C RTF2 MOCOS DPYSL2 EDC3 SSX2IP TSEN2 BUB1B MINPP1 RECQL4 REPIN1 CDC6 DIAPH1 MRPS30 UCK2 PRKAA1 RANBP1 SLC25A10 GNPAT PWP1 SIAH1 SMARCAL1 CHML OBI1 ARPC3 EPRS1 SNX12 MED16 IGFBP4 COASY ATG3 UBA5 CDC73 GCLC SSR4 RNMT MTMR1 MSRB3 RAD51D WAC TANC1 HAGH SKP1 CGGBP1 SHKBP1 ANKLE2 KIF2C SRP68 WDR77 EIF4A1 GANAB CDC5L TXLNA MYH11 CTDP1 ROBO1 DDX20 HNRNPUL1 AKAP13 UBAP2 KIF23 ACTMAP MYO19 GNB2 RAD51AP1 HTATSF1 LANCL1 TPMT SARS2 MIF ASPM ALDH1L2 RRP12 PEX3 CCDC85C RPL30 NOL3 ATP5F1B CLTA FHOD1 VAPA ZNF146 PRRC2A PRAF2 SUPT5H FASN BOLA1 SPATS2 TFAM NHS ENY2 ANKRD40 PSME3 SLC25A11 NFATC2IP FPGS BUB3 SLC27A2 DDB1 PITX1 DDX54 PEX6 DYNC1LI2 RANBP2 SWAP70 HNRNPD NACC1 SHROOM3 TUSC1 ANKRD54 GPX1 PAWR ANXA11 ROCK1 PLCD3 SMR3B SNU13 GEMIN2 SACK1D NEIL3 RBM4 RNF25 ERBB2 AMFR HNRNPM PPIA ANAPC1 LRSAM1 ALG3 RPP30 KBTBD4 PSMC1 AARS2 CIT HSD17B8 AIFM1 UCKL1 TCEAL4 VGLL4 KIF26A MGME1 NSUN3 PHB1 TECR CKB SH3RF1 PDLIM7 NCAPD3 CSK FBXL18 CHMP5 CHPT1 GOLIM4 COL16A1 RAD50 GRIPAP1 PPP6C EBP IPO4 DNAJA3 MADD RPL35 NIBAN2 NCK1 NUDT8 GPAA1 SPAG1 PUS7L PIK3R2 CKAP4 VPS37B CMTR1 DAGLB CSNK2A2 PDS5A PALLD TRMT11 RPN2 SACM1L USP10 KIF4A RPTOR ESYT2 DHX15 DLG3 PSMB2 SEH1L QRICH1 SPDL1 HUS1 LMBRD2 PMPCA PKN2 WIZ TAF7 SOAT1 TRAF2 SPTLC1 NEDD4L FAN1 DNAJC13 CBR3 MCM5 AGRN UHRF1 SLC38A10 TTC1 HDGF PDIA4 DCK ATRX MASTL SPRYD4 CCDC28A ATP5MK PSMA1 RPS27 NONO RRBP1 PA2G4 XPO1 EMC10 CALML3 LYPLAL1 LIN7C CORO2A ITPR1 RPS21 LETM1 GNB1 WDR47 FUBP1 TIMP2 DTYMK PPP4C MAT2B TBCC MSRB2 MTCL1 TRUB1 TSLIG3A SF3B5 ACBD3 TBCE RARS2 SEC24B POF1B RNF113A AGPS RNF40 ACAD9 GGA2 ETF1 NUDT9 SDHA ZNF609 DLG2 RNASEH2C PSMD4 OTUD5 RAB18 RBM33 ARF5 SCD PFDN1 HCFC1 C1orf35 C12orf57 PTBP1 LUC7L CIP2A SNRNP200 TFAP4 PPP2CB CARHSP1 ZMYND8 RANBP10 SUPT16H NHSL1 P4HA1 SLC7A1 LRRFIP1 CEP55 HYPK TNFAIP3 NAA30 SEC16A TFB1M DPM1 UEVLD RETSAT CCDC6 CCNT1 AZI2 OCRL EXOSC2 TNPO1 BID DPF2 MYBBP1A HP1BP3 ASCC3 PRPSAP2 SEC23A SNRPA1 TTC4 EIF6 POC1A AHNAK CCAR1 MED6 PARG HAT1 YIF1A FSTL3 ACD CLASRP TCERG1 MCM7 CSNK1D THYN1 ACTG1 MTMR3 RCC1 RPL15 PIP CCDC25 SSU72 PTPN23 KMT2D PTRH1 DNAJC21 CNN3 EIF2D SLTM LRCH1 CDC25C TFB2M MAPRE1 ELOB COA5 UHRF2 SLC1A4 ECT2 FTSJ3 UMPS PSMC2 DERA NSUN6 LASP1 MED31 YWHAH KCNG1 TRMT61B BAG2 NACA PPIL2 HSPBP1 RFK LYAR SF3B3 FERMT2 DDX3X ERP29 CDC45 AGMAT RCC2 RPL13 COX5B PAAF1 OSGEP CRNN LSM12 UPP1 TRIM29 TCF3 ZNHIT3 NUDCD2 RBM28 PIGG HLTF AKR1B10 RPS9 VKORC1 PDE3A SF3A1 ACIN1 PNN PRDX3 ZC3H7B CSRP2 RELB PRPF6 NFS1 DNAJB1 DIDO1 LPP YWHAG PPM1G SIRT5 TEPSIN PIH1D1 SBSN RECQL YTHDF1 CPNE3 EIF3I G3BP2 PTGES3 SNRPD2 PLK1 PIN1 CARM1 SIVA1 TRMT112 TXNDC12 KNL1 IDH3B DRG1 TGM3 CACYBP RAB3IL1 LSM14B PSMC3IP CDK9 FOLH1 ZNF326 RBM25 PPT1 HNRNPL PGRMC2 ARHGAP21 MAPK1 SYNRG ABCF3 SERPINB5 PHAX CIAO1 DIAPH3 ETFB MFN2 KLHDC8B TK1 CDKN2A SURF2 MPP1 DARS1 CAV1 SH2D4A SEC22B SRP72 THOC3 CARS1 RPL6 EYA4 NASP ILF2 SMARCA5 DSC1 WDR55 BCAR3 LGALS1 JUP DSC3 ITGAV MTMR10 SBF1 RRP1B RPL29 DOCK9 VRK3 GEMIN4 RBBP6 FXR2 DUT CTSD MAMLD1 SPAG9 EEF2 BOLA2 ALDH7A1 GPX8 KRT14 PYCR3 TBL1XR1 CSTA CDA GMIP DCTPP1 RNF138 ATP5ME FAF2 ATP13A1 BBX EMC3 KRT1 PACSIN3 KIF15 TGFB1I1 WASF2 BUB1 PLCB4 CARD14 AMPD2 IARS2 NDUFS6 METTL25 NDUFS8 JMJD1C RRM1 LRRC1 TM9SF4 HDLBP GTPBP1 DCTN6 MTFR1 MTPAP NAP1L1 ATP6V1B2 PSMD11 TCHP MPP2 SLC12A2 RNF213 COA7 DLGAP5 SPAST MPV17L2 TBK1 MEPCE HERC4 NME6 GSE1 EEA1 TOMM34 EARS2 PSMG1 MDH1 CLDN12 AFG2B SLC1A5 ZC3HAV1L TARS2 H1-5 AKAP8L SMNDC1 PANK4 MDH2 CLU MSH3 TIGAR NUDT16L1 ATP13A3 ISCU EP400 AAAS DMBT1 HDHD3 POLA2 STRAP RDH13 TBC1D4 PHF3 ECE1 ARL1 PSME4 PFDN4 EIF2AK2 KRT79 CDC42BPG MKI67 STT3A RPL23A ARPC1A HAUS6 METTL26 CIAO3 SCAMP2 BMPR1A ELP4 GAK RIPK2 PRAG1 MAML1 NDUFB11 ABL2 SCFD1 BRD8 RPL31 HOXD10 ALDH1B1 FOXC2 PFN2 VAPB GFPT2 YTHDF2 CAND1 CEP72 SDE2 DHDDS ATP7A RSAD1 SSR3 SENP6 SRGAP2 IRF2BP2 CYFIP1 RNF34 CIAPIN1 ADSS2 TRIO BLVRA YRDC UQCRH BCLAF1 ANAPC2 CMBL ACSL1 PES1 FBXO3 CDC42EP1 TUBGCP3 ADAM10 MICALL1 TES DSN1 EXOSC1 CBR4 IKBKB ACSL3 TMEM126A ORC2 ASMTL GEMIN6 AK2 BAG5 RAB12 CD2BP2 ANKRD39 FAR1 THEM6 HPS5 IL18 MAP4 LRRC42 CNOT1 UBE2A NIT1 TPR FAM3A PIGR XRCC3 CSF2RB SBNO2 MARS2 C1orf174 RPL38 EIF3D MRPS16 DNAAF5 HSPA2 SETD1A TARDBP SERGEF PRRC2B TM9SF2 HEATR3 EHMT2 MAP1S SPART DCTN4 RPS11 SUCLG1 RPL18A CDC20 PIKFYVE STOML2 PRKCI NOTCH1 INPPL1 EIF2S2 SDF4 CCT3 EIF1AD FNDC3B CMC1 PSMC4 POLDIP2 CWC15 NUP85 PIGK AURKB ZNF618 STX18 S100A14 CDC37L1 COL1A1 RNF5 RPL8 MSL1 EBNA1BP2 HADHB SCNM1 MNAT1 HSPA14 EHD2 GTPBP6 PRMT5 LPA CASP9 IRX4 RHOQ MEMO1 RPL19 SEPHS1 TUBGCP2 SMAD4 PMM2 CBL SNAPIN SF1 HMMR CLCC1 LRRC41 MPST WNK1 PNPO EFHD2 TDP2 CAMSAP1 RBM22 VASP PRDX5 FBL NAPRT BLTP1 ALYREF HSD17B10 USP5 TXNDC17 SMC2 PSMC5 ZRANB2 AKAP17A STK38 ATXN2 EVPL MFAP2 CCT4 KATNAL2 DBT PFAS ZC3HAV1 CCND3 DFFA ALDH3A1 HELLS OTULIN MPP7 MAP7 TIMM29 CPS1 SMN1 DCAF7 ILF3 CCT7 IGF2BP3 UBE2S TSG101 TUBB6 PBK PPP1R12A NABP2 ATP6V1A RSL24D1 YWHAB UBXN1 MTMR9 NUFIP2 AJUBA KIN PPDPF CCN1 TAGLN2 RNF214 ATXN7L3B DGKD MAGT1 CISD2 ANXA1 NUP160 RPS12 ZCCHC8 ABCB6 IKBKG NEK6 CSTB VPS45 MLH1 XRCC5 KIF2A PGM3 CASP7 PXN PABPC4 TNS2 PCOLCE FAM168B IGF2BP1 RBM34 FTSJ1 CDK7 PFKFB3 BASP1 ACO2 MCCC2 LCMT2 OGT STAMBP ATE1 USP48 GALK1 SPAG7 KSR1 YWHAZ RABEPK SCCPDH TANGO6 PPP2R5D CHD1 BOP1 CHEK1 ZFYVE16 CTSC ANLN CARMIL1 NCAPH2 FNTA RUFY1 SAMD11 AKIRIN2 GTPBP4 CEPT1 SH3GLB2 DENND4C TFRC HSPD1 GNL3L PGRMC1 KRT13 DLST WDR53 CEP44 CAPNS1 CBX3 SGPL1 CDH6 S100A9 SRPRA EXOSC7 DNAJB6 RNF4 CDK5 TMA16 U2SURP RPS28 DHX36 FIGNL1 PRSS21 RPRD1B S100A6 FAU HBS1L MSN CRTC1 RTRAF TUBD1 SLC16A1 RFC4 DBNL PCID2 PLEC CARD10 PPDPFL NOP2 TIMP1 RNH1 SPECC1 SNRPB2 OXA1L ESPL1 DNAJC1 CAPZA2 UPF3B ACTBL2 TMEM209 GNL3 PRORP TBCA OCIAD2 ADK ESS2 FARS2 COXFA4 ALG13 RAB7A SEC24C QSER1 NDUFS1 DDX17 RBPJ TMCO1 COA4 IPO7 NDUFV1 CALD1 NRGN PAXX PRKAR2A MMS19 RNF135 GATAD2B LYSMD1 GOPC CAMK2G RPS4X WFS1 KPNA2 DHCR7 GSTM3 MON2 AKAP3 KIF14 PPAT HSD17B4 RNF126 CS NLE1 POLR3K SMCHD1 PLA2G4A TOPBP1 SON SMG9 SMARCC2 RAB21 FSCN1 RPS15 SLAIN2 CFL1 ACOX3 MAPK1IP1L ATXN2L MYH14 NUP153 SH3BP4 SCARF2 DSG3 AHSA1 PGLS SLC25A13 APIP CASK CDC26 SRRT UBE2I HNRNPH1 CD320 NDUFB10 U2AF2 DDX46 PRDX6 TMEM192 SLC2A1 RPS8 CISD1 KIFC1 ZYX GGA1 BOD1L1 UBE2L3 ACOT7 PJA2 RMI2 TMPO SFXN3 FSD1 ROCK2 SNW1 CATIP OSBPL3 ECH1 MYOF HMGCL NSF PIK3R4 EPS8L2 RPS6KB2 MTFR1L NHERF1 SMYD2 DAAM1 KPRP NFKB2 DNAJB11 ANO6 SNAP29 LYPLA2 PIAS4 NUP93 RICTOR RALGAPA1 TGFB1 LPGAT1 SH3PXD2A RPL35A STRN3 ANKRD27 CSTF1 SAMHD1 FLOT1 FDFT1 DEK LEMD2 RABL6 ARF4 HIGD1A WDR73 RPS16 CLASP2 USP24 WDR4 RPS29 ATG7 PTTG1 PRSS56 PITRM1 RPL18 RPS6 NFX1 MPDZ NR2C2AP PSME1 ZGPAT KPNB1 DYNC1H1 AMMECR1L RASA3 TRNT1 PCDH17 RTF1 KRT77 KRT16 FOXRED1 NUDT1 CAST FBXO22 CALR G6PD NUDCD1 SFN NUP133 DOK1 EIF2B5 HAX1 LYPLA1 MAP2K4 TAF7L CKAP5 RPS6KA1 SF3B6 LEMD3 RAB40C KRT4 FBXO31 STAT3 APOBEC3C STMN1 SH3PXD2B SART3 MRPS12 MTHFD2 USP15 FABP5 COQ6 PATL1 VIM NUCLEOLIN TULP3 HPRT1 RIMS3 AURKA PLEKHA5 SRP14 RPS13 NEMF SNX6 HECTD1 MRPL15 CNBP FLG RPAP3 RCN2 CDC42 GADD45GIP1 GRHPR USP19 PCSK9 LMNA ID3 HMGCS1 GGCX MAP4K5 EXOSC10 NOCT HSDL2 CLUH GTF2I LANCL2 RPS18 TWF1 NDUFB4 RIOX2 EHBP1L1 RPS24 NUP107 SESTD1 TAF15 SFPQ IPO5 DYNC1I2 DNAJC11 KNSTRN ABCB5 DDOST GSK3B ERF PRPF18 SPAG5 TPM4 AP3D1 C19orf25 RPS6KA3 CRKL ATP5PD WRNIP1 ATP5F1A RACGAP1 TUT4 DROSHA LPL APTX CTNNB1 SMURF1 DDX55 SLC25A12 HNRNPF ELOVL1 ANKRD17 NARS1 ZNF598 CEP170 FAM76A SFR1 UBE2M MRPS17 NDUFA8 MBNL1 SVOPL HADHA SEC24A RPL4 IVL RIMOC1 FKBP15 ZNF217 HMGB2 ZNF740 CDK2 POLR2A DNM1 CXorf38 STT3B RBM14 IMMT POLRMT CAMK4 PRPF8 PDCD4 PCBP1 ALDOA CPSF2 SLK FHL1 IBA57 KPNA3 TRIM28 RPN1 ALKBH4 SPCS3 HMCES NCAPH POLR1D GSTP1 EDC4 UBA6 NPM1 CTNNA1 PARP4 ADAR AIP EIF2S1 CGA EXOC4 STXBP3 RABGGTB DNAJC2 PPA1 MRPL14 RRS1 STK39 H1-10 PSMA6 CCDC50 DYNC1LI1 SAC3D1 UFC1 NUSAP1 MTMR6 ASRGL1 SEC61G KRT2 CHAC2 MYPN LRWD1 ENO1 HEXIM1 RIPOR1 CDC42SE2 GLRX2 PPP2R1A PSMD2 PABPN1 SMARCE1 PEPD POP4 NOSIP DNAJA2 NFIC LRRC59 THRAP3 CHORDC1 SUPT4H1 HERC2 XPOT KLC2 SCRIB ACP1 UNK RABEP2 COPA TROAP SETD2 ITPK1 CAMKK2 STIP1 SUGT1 XRN2 RANBP9 RDH11 EIF3J PAICS FLG2 SSRP1 TMA7 ARHGEF2 SAFB2 HAUS5 PSMD1 OSBPL9 VARS1 INTS3 CC2D1A MSH2 PDAP1 GAPVD1 NAP1L4 KRT9 NUDC GPKOW SIRT1 RAP1A FNDC3A TACC3 TUBB8 MYLK FGF2 LONP2 EXOSC9 EXOSC4 DAB2 PLOD2 GOLGB1 KCTD5 TBL3 LGMN ACTR5 NUP188 CAD PAK4 MRPL4 MAGED2 RPL27 MCM4 EGLN1
